Paper: PMC5795972
Gene lists read by software from the paper's tables and supplementary files (Rummagene). Names were converted to human gene symbols, whatever the organism studied; row order is not kept.

Column: ijms-19-00021.nxml--Gene
Caption: To validate the expression level of the DEGs, real-time PCR was performed. Genes in **Table 4**  Primer sequences for the real-time PCR amplification of the differential expressed genesCPT1ACPT1BRasGRP3IRS1UCP3CRYABPYGMHSPB1PPARAPPARGC1AGPX3AMD1ZIC1GAPDHPLP1NEFMACSM3ISLR2ZNF503HOXC6SIM1
Genes (20): ACSM3 AMD1 CPT1A CPT1B CRYAB GAPDH GPX3 HOXC6 HSPB1 IRS1 ISLR2 NEFM PLP1 PPARA PPARGC1A PYGM SIM1 UCP3 ZIC1 ZNF503
